Paper: PMC12343737
Gene lists read by software from the paper's tables and supplementary files (Rummagene). Names were converted to human gene symbols, whatever the organism studied; row order is not kept.

Column: Table1.xlsx-Table_S5-Table_S5_Gene_pairs_of_co-occurrence_or_mutual_exclusion_based_on_12_prognostic_mutated_genes_in_BM_patients; Table1.xlsx-Table_S5-Unnamed_1
Genes (13): FAT1 PREX2 PIK3CG ARID1A ATM PTPRT EPHA7 CARD11 NOTCH3 SPEN PAK5 RB1 TET2
